Paper: PMC8492981
Gene lists read by software from the paper's tables and supplementary files (Rummagene). Names were converted to human gene symbols, whatever the organism studied; row order is not kept.

Column: Table_1.XLSX-Sup_table_S2-SCZ_n_12_vs_CON_n_12_for_qPCR_validation
Caption: patients and 11 healthy controls, and nAcc of 13 patients and 18 healthy controls (**Supplementary Table 1**)  Click here for additional data file
Genes (17): COX7A2, NDUFAF2, RPL35, PLAAT4, PLAAT3, RPS27, PLCB3, RPL9, COX7C, RPL30, ATP5F1E, ATP5ME, RPL24, NDUFA1, PLD2, RPS29, CHKA

Column: Table_1.XLSX-Sup_table_S3-DEGs_in_PBMCs
Caption: patients and 11 healthy controls, and nAcc of 13 patients and 18 healthy controls (**Supplementary Table 1**)  Click here for additional data file
Genes (439): MEX3C, CDC42BPB, DAPK1, FARS2, DNAJC1, CSF3R, BOLA3, RPL41, PAM, S1PR5, TP53I3, MST1, NUCKS1, TMOD2, RIPOR1, SNCA, DENND6B, YBX3, DCAF12, ZNF467, NFATC2IP, TPCN1, INTS3, GABBR1, TMCC2, DBI, FBXL8, MZF1, FAAH, ATP5ME, MLC1, COX7A2L, CAMKK1, TRAPPC6A, NQO2, POLR3GL, MAGEE1, MAGOH, UAP1, USP15, NPM1, AGAP6, RNF139, ZMAT5, DHX33, GADD45G, KSR1, HOPX, EAPP, PLAAT3, RPS21, RPL37, SLC25A37, SUPT3H, RFTN1, SPSB2, PI16, RPL11, MAN2A2, CTIF, ERBB2, MKNK1, RUSC2, TMEM109, ATP5F1E, ERMAP, TBCK, GLA, ENPP4, CSAD, FBXO32, EBF4, PLCB3, EVA1C, JAKMIP1, MYL12B, RPS29, DHRS7, RPS7, RNF26, CHLSN, SMAD7, RPL6, GLO1, RAC3, NHERF2, RPS15A, STX16, IFITM1, JAZF1, RPL10A, IDUA, SLC38A7, SEC61G, RPS3, TSC1, APBB3, BCL2, GATD3, UAP1L1, CHST15, TCEANC2, CREM, HOOK2, MRPL13, MINDY1, PGGHG, MATK, PHAF1, RPS11, IFFO1, CD320, TBC1D2, ATP6V0A1, RASSF4, SCARF1, NT5DC2, SBK1, DRC2, MYL5, RWDD1, PTPN4, RAMAC, ITM2A, SMARCD3, NPHP4, ZFP36L2, OCIAD2, P3H1, UST, ID3, PPP2R5B, LITAF, PGM3, ZNF354B, GPT, ZFYVE16, COX7A2, OSBPL5, CWC27, CISD3, NCALD, NFIL3, PEX7, DUSP6, TXNIP, ELL2, MTMR11, AHCYL2, PRKCH, NDUFAF2, RCN3, COX7C, RSKR, SLC12A9, SIRAL2, HIVEP3, PLEKHG3, MTLN, NPIPB5, ID2, DDX11, COL18A1, DEF8, RPL32, EEPD1, PSMB9, ETS1, NSG1, STK36, TTC38, RNPC3, HSF4, TET2, DNAJB1, UQCRB, ANXA6, RAB24, CMC1, TEPSIN, PARVB, NDUFA1, RASGEF1A, HLA-C, KCTD21, UXT, RNGTT, ENGASE, ZNF841, DHCR24, AKAP7, DLG3, JUND, PYGL, RPS5, SLC25A19, NCAM1, FBXL14, RGL2, TIPARP, DCUN1D2, PRSS23, RPL29, TEF, APH1A, ZNF785, MSANTD2, RPL23A, SNRPE, PRR5, HDAC10, PLCB2, RAB11FIP5, ADAM9, DDIT4, MPP1, ERG28, ALS2CL, TMEM176B, NXF1, FBL, STRADB, RPS4X, CCDC25, NBPF9, ZNF354A, STAB1, RPS23, ZSWIM6, RPL31, RPL35, SYT11, ACSS2, PRR5L, LTA4H, PIGK, RSL24D1, RPS17, DYNC1LI2, ABHD17A, TMEM254, NHERF1, ACAP3, ANKRD33B, DUSP8, C9orf72, NIPSNAP1, RPL27A, TOX, RPS14, PRPS1, SOX13, SCNN1D, B4GAT1, RPL26, TTLL4, RSRP1, VIPR1, CDK5RAP3, ZNF853, REEP6, MANBA, CDKN1B, GIPC1, TST, RPL13A, STX8, RPL34, TOB1, RPL23, SULT1A1, ATP5MK, PAN2, NBPF8, CD81, SMIM19, GNG2, MRPS33, PIN4, ABHD3, PKD2, MAN2C1, SMKR1, RPL30, ABHD14B, ABHD11, TAF7, ZNF514, RIC3, ATP1A3, SH2B2, RPL36AL, TJP2, CTSA, SLC26A6, ASIC3, PDZD4, SS18L1, LSM3, GMPR, COL6A2, EPHB4, DENND3, PHC1, PTCH1, POLR2J2, STX2, RPL3, RPL22, PDE8A, SBDS, ARHGEF3, ZFPM1, MYL9, MATCAP1, TRIB1, RPS3A, DHRS3, EHBP1L1, PPIE, TCIRG1, ARL6IP1, RAD52, PCBP4, DUSP2, APMAP, MAFG, RPL7, ZNF397, ZNF428, FRY, KANK3, PLPPR2, CCDC167, ALKBH3, NPDC1, SMC4, RPL21, YWHAH, MYO15B, RPS12, LBH, KCTD15, ZBTB48, DLG4, PRKCQ, RPL35A, STAT6, TNFRSF10B, YJEFN3, MORN3, RNF24, SPON2, PSRC1, LRRN2, DUSP18, RUFY3, HOMER3, ATG16L2, KLF9, FOS, DNAJB4, RPL27, RPS18, MSTO1, ABCC5, P2RX7, KCNH3, SLC15A2, RPSA, ABCA7, CPNE8, NME4, YES1, PLCH2, TSC22D3, PLD2, TRMT10C, TGFBR3, EEF1B2, BCL6, HSPA1A, BTG3, CPNE2, MTRF1, RPL39, RPL9, RPS27, RPL24, BTG1, TMEM176A, UBXN11, IER3IP1, GEMIN7, MT1E, RNASEK, RNF208, NDUFA12, MICOS13, CHKA, PDLIM7, TMEM229B, LYAR, LIX1L, CHST12, DOCK5, VAMP5, ARL4C, RPL37A, NR2F6, SGK1, PLAAT4, COX20, CACNA2D2, RRAS2, SHROOM1, MRPL14, INPPL1, BCL7C, ZNF587, LY6E, GOLPH3L, CRIM1, IL32, SRRM2, SELENOF, TOMM7, HDDC2, AJM1, RPS25, ANO8, ARMH1, ATG7, CNTNAP1, NFXL1, AGAP4, SNRPD2, RPS20, CCDC159

Column: Table_1.XLSX-Sup_table_S3-Unnamed_1
Caption: patients and 11 healthy controls, and nAcc of 13 patients and 18 healthy controls (**Supplementary Table 1**)  Click here for additional data file
Genes (441): PLD2, DBI, TMOD2, PRKCQ, MYL9, NPM1, PIN4, SMARCD3, RNF139, RPS3A, TMEM229B, RPL35A, NSG1, PRR5, SIRAL2, RFTN1, SMKR1, COX7A2, EPHB4, ATG7, ASIC3, YJEFN3, ZNF397, DUSP8, MAGOH, CHLSN, STK36, DUSP2, LY6E, SYT11, ATP1A3, RPL29, ARMH1, JAZF1, RPS27, NXF1, ALS2CL, TMEM254, BTG3, ANO8, TMEM176A, EBF4, TTC38, RIC3, DENND6B, RPS14, TOMM7, RNPC3, TRAPPC6A, VIPR1, UQCRB, FBXL8, UAP1L1, SS18L1, MRPL13, IL32, RNF208, CSAD, ADAM9, PPP2R5B, COL18A1, MST1, PDE8A, TNFRSF10B, NT5DC2, GIPC1, MICOS13, NCAM1, RPS20, CRIM1, GADD45G, TST, DDIT4, RPL7, MORN3, MATK, RUFY3, RPSA2, DENND3, ABCC5, REEP6, STX8, TMEM176B, AGAP6, ATP5ME, ARL6IP1, RPL24, ZNF467, TAF7, APH1A, MEX3C, DDX11, ZFP36L2, RPL23A, RPL34, P3H1, LIX1L, SLC26A6, TBC1D2, STAT6, RPL36AL, PLCH2, RPL31, ACSS2, BOLA3, TRMT10C, PRR5L, HOOK2, NFXL1, RRAS2, CWC27, RPS23, PGGHG, RAMAC, TCEANC2, ZFPM1, MLC1, TCIRG1, SLC12A9, MTMR11, USP15, EAPP, ABHD3, ZNF354A, ABCA7, MT1E, LYAR, GNG2, CCDC159, NIPSNAP1, PPIE, CAMKK1, YBX3, RPL13A, UST, ACAP3, MAFG, PRSS23, AKAP7, RPS12, DNAJC1, MAN2C1, STX16, PKD2, FOS, ANKRD33B, MYL5, ZNF514, TIPARP, CISD3, MRPL14, RNF26, BCL7C, NCALD, KCNH3, NPDC1, LRRN2, DHRS7, RPL26, ERG28, STAB1, SPON2, ATP5F1E, AHCYL2, VAMP5, PLCB3, ATP6V0A1, ABHD14B, P2RX7, C9orf72, FBXL14, EHBP1L1, PAM, MAGEE1, COX20, PDZD4, MZF1, DRC2, DOCK5, RPL10A, PLPPR2, PRKCH, GLA, RPL37A, KCTD15, HIVEP3, ID2, SMC4, MT-CO1, SCNN1D, RGL2, TBCK, CHST15, RPS18, PLAAT4, BCL6, RPL11, RPL41, TGFBR3, DHX33, PHAF1, COX7A2L, NR2F6, SRRM2, DAPK1, PTPN4, HDAC10, CDK5RAP3, MANBA, TMEM109, RPS4X, CD81, NQO2, FBL, NHERF2, RASGEF1A, RPS15A, NHERF1, MSANTD2, MSTO1, GLO1, LTA4H, RPS29, TJP2, RPL35, ITM2A, RPL21, RPL27A, RPL27, NFATC2IP, DUSP18, JAKMIP1, TET2, RSL24D1, TPCN1, PARVB, ARL4C, SLC25A37, RPL39, RNASEK, ABHD17A, TOX, RPS25, HLA-C, DNAJB1, AJM1, BCL2, IDUA, RUSC2, DCUN1D2, TMCC2, HSF4, CPNE8, SH2B2, RSRP1, PCBP4, MYO15B, TEF, PDLIM7, EVA1C, RCN3, GATD3, ENGASE, PYGL, RPS7, ARHGEF3, SUPT3H, IER3IP1, ZNF354B, MKNK1, CREM, RSKR, RPSA, SMAD7, RPL22, NDUFA1, IFITM1, PI16, GPT, RPS5, CD320, RPL32, PSMB9, RPL3, PLCB2, SHROOM1, EEF1B2, NFIL3, ID3, SELENOF, CCDC25, RPS17, RWDD1, RPS21, CCDC167, FARS2, NPHP4, RAC3, INTS3, ZNF785, KSR1, RAD52, MATCAP1, COL6A2, NBPF8, MPP1, LSM3, HOPX, ZBTB48, SLC38A7, TXNIP, EEPD1, ENPP4, SNRPE, TTLL4, YES1, RPL30, ERMAP, ZFYVE16, YWHAH, APBB3, LBH, PSRC1, ZNF587, ZNF841, SLC15A2, PHC1, ABHD11, RPL23, SOX13, PEX7, SMIM19, ETS1, CMC1, INPPL1, PLEKHG3, MYL12B, SBDS, OCIAD2, ALKBH3, RASSF4, NPIPB5, MTLN, RPL9, COX7C, SLC25A19, KLF9, SBK1, SULT1A1, ZNF428, S1PR5, ZNF853, MTRF1, CSF3R, KANK3, OSBPL5, RNF24, TOB1, LITAF, RAB11FIP5, DLG4, UAP1, CHKA, PGM3, ERBB2, PRPS1, SGK1, GMPR, NUCKS1, TSC22D3, ATG16L2, SNRPD2, ZSWIM6, DUSP6, RNGTT, CTIF, POLR3GL, NBPF9, TEPSIN, CDC42BPB, MAN2A2, SCARF1, GABBR1, RPS3, STRADB, KCTD21, UXT, B4GAT1, AGAP4, DNAJB4, DHRS3, UBXN11, DHCR24, SEC61G, POLR2J2, FBXO32, CACNA2D2, TP53I3, IFFO1, PAN2, ZMAT5, TSC1, GOLPH3L, CPNE2, HDDC2, DYNC1LI2, RPL37, SPSB2, FRY, PTCH1, ELL2, APMAP, CTSA, SNCA, RPS11, NDUFA12, NDUFAF2, GEMIN7, ATP5MK, MINDY1, PIGK, DCAF12, HOMER3, CDKN1B, DEF8, RIPOR1, TRIB1, HSPA1A, FAAH, STX2, JUND, BTG1, RAB24, IGSF9B, CHST12, CNTNAP1, PLAAT3, MRPS33, NME4, ANXA6, DLG3

Column: Table_1.XLSX-Sup_table_S4-DEGs_in_DLPFC; Table_1.XLSX-Sup_table_S4-Unnamed_1
Caption: patients and 11 healthy controls, and nAcc of 13 patients and 18 healthy controls (**Supplementary Table 1**)  Click here for additional data file
Genes (29): FOS, NR4A1, SLC38A5, FSTL3, PAM16, PGGHG, ACSL5, FOSB, VWF, PLAAT4, EGR1, IFITM2, LBH, BTG2, PPP1R15A, IFITM3, IFITM1, AGA, CD4, RSKR, HLA-DPA1, CSF1R, ELK1, FBXL8, DUSP5, MXD3, IL4R, ROBO3, LRRC37A2

Column: Table_1.XLSX-Sup_table_S4-DEGs_in_AnCg
Caption: patients and 11 healthy controls, and nAcc of 13 patients and 18 healthy controls (**Supplementary Table 1**)  Click here for additional data file
Genes (598): SIPA1, ZFP36L1, GPS2, CCDC146, HMG20B, MXD4, LRRC37A2, IARS1, TNFRSF1B, STXBP5, NAA60, GSDMD, QPCT, MAF, NHERF1, ARAF, RFLNB, ID3, XAF1, HDAC7, VEGFB, GNA12, GNG5, CD74, CACFD1, PGGHG, BAG3, SLC39A1, PLIN2, CD99, NKTR, TRIM56, HADHB, FBF1, CTDSP1, ASIC3, NPIPB5, ARL6IP6, LAT, MAP4K4, ARID5A, IDH3A, SLC26A6, CTPS2, CAT, ELMO3, LBH, ICAM2, ROM1, TMA7, PBXIP1, S100B, RARG, HOOK2, TP53, ESAM, MAGEE1, ATP6V0E1, GADD45A, SLC9A7, ACSL5, SUCLG2, MST1, VKORC1, NELL2, DOK1, ECI2, TST, SHC1, PHLDB3, GUCY1B1, PCSK4, TRNAU1AP, FABP5, HLA-F, TSPYL4, ZFP36L2, ZNF552, CSPP1, GSDMB, VWF, MT1E, PON2, MTX3, ATP6V1C1, DLG3, ECE1, TRIP10, HLA-C, ARPC1B, ZBTB7B, RANGRF, FAM20C, SRSF11, SZRD1, PRKDC, MCL1, DYNC2I1, ARID3A, RHOC, SMURF2, EZR, SH2B2, ADA, HMGN3, LIME1, SIGIRR, OFD1, PAM16, SMCR8, ENC1, SLC16A3, ANKRD9, NCALD, RIOX1, NDRG2, TTC38, COPG1, ABHD4, TBL1X, IL18BP, DOP1B, LRIG1, RIDA, GBGT1, CCDC159, CAPS, ROCK1, KANK3, ADHFE1, TSC22D4, SH3BP2, SCRIB, VASP, DMXL2, RRAS, STAT3, AGA, CEBPB, ARAP3, YWHAG, IRF7, TSPAN4, STK38, SLC12A4, TMEM164, XK, AHCYL1, CLSTN3, LFNG, TRAF4, TAP1, EEIG2, MAP2K1, CRIP3, DHRS1, GLS, BCAT2, SNTA1, TRIM32, TP53I13, MAPKAPK2, WIZ, SQOR, NFKBIA, HMGCS1, MOB3C, TNFSF13, SVIL, NID1, ZMAT1, TUBB6, HDAC1, CYSTM1, GABPB2, PPP1R14B, MVB12A, GOT1, ZFP36, ACSF2, IFI16, RAB34, HDAC10, PPP2R3B, CLK1, IFI27L2, S100A11, EPHX1, PCOLCE, ITPR3, SYNJ1, LGALS3, ALDH1A1, MT1X, TMEM176A, S100A13, ALDH4A1, ITPKC, SCAMP2, DYNLT1, UBE4A, SLC44A2, PET100, DDAH2, CEBPD, ITGA5, SP110, MCRIP2, RCE1, SLC38A1, IL32, TIPARP, CLDN5, NSRP1, ZCCHC8, LAMA5, PIEZO1, BAZ1A, TCF3, ANXA5, INPPL1, SORBS3, ABHD3, DYNC1H1, IRF9, IGFBP4, TMEM216, LDLR, NEU3, ATP1A3, ACAP1, PARP10, PAFAH1B1, SAMD4B, TP53I3, TAGLN, PDLIM5, FAM234A, ANXA2, SOX12, PAQR6, RELA, MPST, BCL6, AIFM2, TCF7L2, SNAP23, ITGB5, PEAR1, FSTL3, OAF, TNFRSF10B, SUSD1, TAGLN2, LTBR, EML3, CTDSP2, MDK, CAPG, NBEAL2, DNAJB1, PYROXD2, TNFSF12, PTP4A3, ECHDC2, RP9, TIMP1, TMEM204, HSPE1, PLEKHG2, SLC35A1, RXRA, TGFBR3, HSDL2, DNAJC1, NACC2, TBC1D9, PHETA1, TPM2, CHSY1, PGAP6, PSMB8, PRKD2, SLC36A1, EPHB4, HSPA1B, DBI, PRR29, RALGDS, PXN, EPOR, RPS26, SMARCC1, MXD3, P4HA1, RIN3, PCYOX1L, SBNO2, HSCB, F11R, CENPB, VSIR, XRCC3, FXYD5, GATA2, ACTL6A, NEIL1, IL4R, ANKRD37, NECAP2, MTPN, TRAF3IP2, PRR14, ZGLP1, IGFBP7, HSPA1A, WWC3, PRX, CPT1A, ARHGEF40, SP100, SLC25A37, NIBAN2, PSMB9, STARD8, MGLL, PANX1, TGFB1, LDAF1, PLXNB2, PLEKHA2, ABCD4, MAMDC4, BRICD5, HMGB2, CTSH, SFXN5, IFITM1, LYAR, LPP, CYBC1, SLC2A1, YBX3, KATNBL1, NSF, IL17RC, GPRASP1, H2AC6, ANP32B, TMX4, KHNYN, ARRDC3, IL10RB, EMP3, FBXW4, SCLT1, GLUD1, RNPEPL1, MKNK2, PYGM, MIF4GD, PHYKPL, TNIP2, PTGDS, MAPKAPK3, PRR5, MSI2, PLEKHO2, FRY, YES1, LAPTM5, C8orf58, MC1R, ACAA2, MITD1, SLC5A6, LNPEP, KRI1, HEATR5B, PTTG1IP, MAP3K6, HIPK2, RPP21, RAB31, GLUL, PML, SLC25A1, CDK11A, SLC39A10, WHRN, SERPINB6, BDH2, CST3, DOT1L, IL3RA, SNTB1, ENO2, TP53BP2, MFGE8, CTDSPL, CLIC1, EFEMP2, LIMS1, ZNF395, DNAJC4, PLCB2, DDR1, HSPB1, PLEKHB1, YJEFN3, ROBO3, BCL3, NECTIN2, SOX13, FYCO1, KIF1C, TNFRSF25, FOXO4, PLCD1, GLCE, PDLIM7, BIN3, CYBRD1, LUC7L3, ZRSR2, ANXA6, TRIP6, PPP1R18, MOAP1, DDIT4, HBB, MBD3, VAMP5, PLD2, DCHS1, SLC12A7, RBM38, ATP6V1B2, ZNF358, PTMA, TNS3, SEPTIN2, MLC1, CARHSP1, WASF2, ACSS1, LIMK2, MSN, NFIL3, TULP3, ARRDC4, GIMAP7, PI4KA, CHMP4A, MYOM1, EHBP1L1, EPHX2, LCNL1, HMBOX1, MIDN, TMBIM1, SERPINH1, IFITM2, ARMH1, EMILIN1, NEK6, GNG2, HLA-DRB1, MIA2, BST2, NDUFA13, ARL6IP4, HLA-E, TRIOBP, RASGRP1, PARP9, G3BP2, COPZ2, TMEM176B, CSNK2B, TMEM150A, IMPA2, PAK4, PNISR, SEMA4B, ERBB2, S1PR1, FGFRL1, SMOX, METRNL, CFAP298, FGR, LRP10, IZUMO4, RIPK1, STOM, MCM7, TMEM91, ADGRG1, MUTYH, HLA-DPA1, SDF2L1, GMPR, ALDH2, MOV10, PHF19, PLBD2, PLOD1, RPS27, PDGFRB, CAMK2D, TCAP, XKR6, ITPKB, MEMO1, RNPC3, PLOD3, SYNGR2, PPP1R13L, PNP, RAMP1, ANO6, MAP2K3, ETS1, HVCN1, NUP93, CLDN15, COMT, KYAT3, SLC2A4RG, ENG, KIF5B, CLTC, MT1F, SAT1, HBA2, NAA10, PRKCH, ATR, ZNF703, ACADS, PKN1, ZNF692, HLA-DRA, ANK1, ELOVL7, PLSCR1, IFI35, SP1, PRMT2IP, FES, PGPEP1, CARD8, MYL12A, PLCB3, CCDC66, GADD45B, SCARF1, PDK3, PLP2, OLFM2, TMEM256, UNC13D, ITGA6, PTPRJ, P2RX7, ATP6V1A, PLCXD1, AGTRAP, ARSD, MT2A, FTL, ODR4, RPGR, PAM, TAFAZZIN, ZMAT5, LCAT, SLC27A1, AIFM3, TRPV1, TNFRSF1A, ATP10A, NFKB2, SRGN, ESF1, ZHX2, METRN, IFITM3, MVP, DMPK, COL6A2, PLAAT4, ZMYM5, CDKN1A, UCN, SAXO4, DCXR

Column: Table_1.XLSX-Sup_table_S4-Unnamed_9
Caption: patients and 11 healthy controls, and nAcc of 13 patients and 18 healthy controls (**Supplementary Table 1**)  Click here for additional data file
Genes (611): CHSY1, PCSK4, GSDMD, HSPA1B, SLC26A6, IFITM3, GMPR, CST3, ROM1, PEAR1, IL10RB, ECE1, BST2, TMEM176B, PHF19, PLCD1, PRMT2IP, ZHX2, KRI1, CACFD1, MIA2, AHCYL1, NHERF1, MT1F, MXD3, IFITM2, PRKDC, MT1X, BRICD5, MCM7, SMOX, CAMK2D, ZCCHC8, ACSL5, ITGB5, ZNF552, MAGEE1, LRP10, EPHX2, ANKRD37, SLC44A2, CCDC159, SAXO4, CTSH, TMX4, WIZ, SH2B2, CLDN15, DMXL2, P4HA1, NFKB2, ELMO3, TGFB1, DYNLT1, CEBPB, RPP21, ATP6V0E1, HMGB2, SAT1, TP53, IZUMO4, PLCB2, ATP10A, TRAF3IP2, PRR14, ASIC3, SYNJ1, HSPA1A, ANO6, CCDC146, ACAA2, PTMA, ACADS, HIPK2, PKN1, PLD2, SLC2A1, MAP2K1, HSDL2, PPP1R13L, IMPA2, RNPC3, PARP10, HMGCS1, GNG2, MT-CO1, ITPKC, IFITM1, MOAP1, LBH, SRGN, LCNL1, FTL, GLS, LNPEP, SYNGR2, PLEKHB1, INPPL1, HVCN1, LDAF1, ARL6IP4, RIDA, PCYOX1L, NDRG2, CDK11A, GADD45A, HOOK2, ATP6V1C1, PLSCR1, PRKCH, ABCD4, PXN, P2RX7, DOT1L, ESF1, GABPB2, FRY, HLA-DRB1, TTC38, EPHX1, TNFRSF1B, MTPN, GLUL, ZBTB7B, TBC1D9, SH3BP2, ZFP36L2, VASP, MT-CO2, FOXO4, SFXN5, RIOX1, ANK1, MST1, TNS3, EEIG2, PAM, ATP6V1B2, CFAP298, PGPEP1, MAF, MPST, EZR, AIFM3, SLC38A1, WASF2, S1PR1, KIF5B, SIGIRR, POLR2J3, ITPR3, DBI, PAK4, ALDH1A1, MOV10, HLA-DRA, SZRD1, ACSF2, ERBB2, PGAP6, PLEKHO2, DLG3, CSPP1, GNA12, ZMAT5, SLC25A1, PTP4A3, PGGHG, GLCE, LAPTM5, IL3RA, RXRA, SAMD4B, DCXR, CDKN1A, SMCR8, TRIM56, UBE4A, CRIP3, MAPKAPK2, SVIL, ALDH4A1, S100B, PLOD1, PNISR, FAM234A, PHETA1, PIEZO1, HMG20B, MT1E, PNP, LPP, ITGA6, ELOVL7, ARRDC3, TCF3, ALDH2, HBA2, MAPKAPK3, ID3, ARAF, ARID3A, SLC2A4RG, FSTL3, CYSTM1, MYL12A, YJEFN3, HADHB, ANP32B, PAFAH1B1, OLFM2, NAA10, SP1, TP53I3, XKR6, PSMB9, ZFP36L1, HLA-DPA1, RBM38, PHLDB3, ANXA2, NEK6, ANXA6, TPM2, HBB, RPS27, NSRP1, DNAJC4, MDK, LDLR, PDLIM5, TUBB6, CENPB, MT-ND5, ATP6V1A, TCF7L2, ADHFE1, ARMH1, TMEM164, TNFSF12, CEBPD, TMEM256, FABP5, SLC25A37, ENO2, PBXIP1, IRF7, NID1, LIMK2, SNAP23, RFLNB, TP53BP2, TNFRSF25, ITPKB, CD74, CLK1, ZNF692, ZFP36, AIFM2, FGFRL1, MFGE8, SOX13, MSN, SOX12, VKORC1, EMILIN1, NAA60, BAG3, QPCT, CAT, LRRC37A2, DDIT4, G3BP2, PPP1R18, AGA, HSCB, KANK3, MITD1, CARD8, PLEKHG2, YWHAG, SRSF11, TULP3, CSNK2B, SLC35A1, MAP3K6, ENG, MIF4GD, TRPV1, DYNC1H1, MT-ND2, CAPG, TIPARP, IFI16, EHBP1L1, NCALD, PLP2, ARHGEF40, TIMP1, SLC39A10, PLOD3, MBD3, HEATR5B, TBL1X, NBEAL2, LUC7L3, NACC2, MT-ND1, NECTIN2, SORBS3, HDAC7, PDLIM7, TP53I13, BIN3, NOMO2, MT-ND4L, NIBAN2, HLA-E, IRF9, RARG, TRIOBP, XAF1, CTDSPL, MCRIP2, CCDC66, TSC22D4, TNFRSF1A, GUCY1B1, TMEM216, MVB12A, SERPINH1, MGLL, TMBIM1, DOP1B, DDR1, OAF, AGTRAP, SCRIB, SMARCC1, PLCXD1, CHMP4A, LRIG1, PCOLCE, PDK3, SCLT1, CLIC1, ADGRG1, BCL3, FBF1, MUTYH, ITGA5, FXYD5, TNFSF13, YBX3, RANGRF, MCL1, LAT, RASGRP1, MAP2K3, VEGFB, RRAS, ZNF358, CARHSP1, MKNK2, SNTB1, PYGM, MXD4, SP110, NFKBIA, PANX1, XRCC3, F11R, ARL6IP6, TGFBR3, MT-CO3, HMGN3, MIDN, HLA-F, ZMYM5, UNC13D, MLC1, ABHD3, BDH2, VSIR, ZGLP1, ETS1, ROCK1, NSF, EPHB4, TSPAN4, LCAT, TNIP2, GNG5, C8orf58, IDH3A, ARAP3, WWC3, PLXNB2, TRIP10, TAP1, SLC39A1, ARRDC4, FES, TMEM176A, ODR4, SCAMP2, PLCB3, IARS1, FBXW4, UCN, VAMP5, SUSD1, HDAC1, KIF1C, SCARF1, CYBRD1, MT-ATP6, ATR, CAPS, PTPRJ, PTGDS, ACSS1, LIMS1, FYCO1, SLC35E2B, DNAJB1, SBNO2, DHRS1, SERPINB6, TRIP6, DDAH2, SLC5A6, VWF, RIPK1, DNAJC1, TRIM32, EMP3, PON2, PPP1R14B, LFNG, RHOC, STK38, RAMP1, MVP, IGFBP4, MC1R, MEMO1, GLUD1, RAB34, RAB31, SMURF2, PLAAT4, RELA, CLSTN3, COMT, ECHDC2, CTPS2, H2AC6, CD99, TMA7, PI4KA, SEMA4B, COPG1, NELL2, ATP1A3, PRR5, ARSD, TNFRSF10B, SUCLG2, KYAT3, PRR29, SLC36A1, ZRSR2, OFD1, BAZ1A, NPIPB5, TSPYL4, MSI2, IL18BP, EPOR, NFIL3, PLBD2, ABHD4, MYOM1, IGFBP7, TRNAU1AP, PTTG1IP, ACTL6A, PRKD2, IL4R, LAMA5, MT-ND4, PARP9, METRN, GBGT1, HSPB1, TMEM91, IFI27L2, TMEM204, NKTR, S100A13, PAQR6, GATA2, ANXA5, GIMAP7, TMEM150A, TCAP, HSPE1, MT-CYB, PML, COPZ2, NEIL1, NUP93, IFI35, KATNBL1, ARID5A, SQOR, HDAC10, MT-ND6, HLA-C, PDGFRB, MAP4K4, RNPEPL1, ARPC1B, IL17RC, MT2A, ECI2, BCL6, CTDSP1, PET100, TRAF4, DYNC2I1, DMPK, ANKRD9, SIPA1, FAM20C, NEU3, GSDMB, XK, ESAM, LGALS3, MTX3, SLC9A7, ADA, PRX, SDF2L1, RCE1, STXBP5, TAGLN2, METRNL, SLC12A7, CLTC, RPGR, S100A11, DOK1, IL32, TST, ZNF703, EFEMP2, PAM16, COL6A2, SLC16A3, MAMDC4, RPS26, GOT1, SHC1, ZMAT1, MOB3C, DCHS1, GPS2, CLDN5, HMBOX1, TAGLN, PSMB8, EML3, GADD45B, MT-ND3, LIME1, STAT3, PHYKPL, PPP2R3B, SNTA1, HFE, CTDSP2, KHNYN, BCAT2, STARD8, LTBR, RIN3, CYBC1, WHRN, CPT1A, RALGDS, SLC27A1, NDUFA13, ROBO3, GPRASP1, PLEKHA2, LYAR, ICAM2, NECAP2, PYROXD2, STOM, SP100, RP9, YES1, ZNF395, ACAP1, SLC12A4, PLIN2, FGR

Column: Table_1.XLSX-Sup_table_S4-DEGs_in_nAcc
Caption: patients and 11 healthy controls, and nAcc of 13 patients and 18 healthy controls (**Supplementary Table 1**)  Click here for additional data file
Genes (82): TUBA1C, KYAT3, BTN3A2, ITM2A, MAFK, OSBPL5, PNPLA7, CHPF, SPATC1L, ZFYVE28, HSPA1A, TRIM41, SIPA1L3, DUSP2, ROBO3, ZBTB16, MAP3K6, NUMBL, SNAPC4, PRR12, TFR2, MBP, FOXP4, HBA1, BMP8A, SLC26A1, BCL9L, TUBA1B, IRS1, TP53BP2, TTLL12, ELL, ANP32B, NDOR1, AHDC1, GDPD5, DENND3, DUSP6, DHFR, ARID5A, EFHD2, SERPINF1, PAQR6, GMIP, EVA1B, STX1A, CCDC120, HYAL3, PLCXD1, PLPPR2, PDLIM5, BBC3, HPCAL1, IFITM2, MAPK8IP3, HLA-DPA1, CA2, SLC15A2, RHBDF2, COL18A1, WHRN, PER1, PYGM, INTS1, CENPB, CYBRD1, ULK1, ADAMTS10, PIK3C2A, PLXND1, LAMA5, ATP6V0C, TNK2, TRABD, SBNO2, PKD1, IFIT3, SYTL2, RGS2, FURIN, LRFN1, HEXIM2

Column: Table_1.XLSX-Sup_table_S4-Unnamed_17
Caption: patients and 11 healthy controls, and nAcc of 13 patients and 18 healthy controls (**Supplementary Table 1**)  Click here for additional data file
Genes (83): HYAL3, LAMA5, BTN3A2, TRABD, EVA1B, CYP2D7, TFR2, DUSP2, BBC3, ATP6V0C, PLCXD1, FOXP4, CA2, TTLL12, SERPINF1, ELL, COL18A1, SYTL2, ARID5A, INTS1, CYBRD1, SNAPC4, TNK2, ULK1, PNPLA7, IRS1, GMIP, SPATC1L, ITM2A, LRFN1, HPCAL1, IFIT3, KYAT3, BMP8A, PYGM, PER1, DHFR, SLC26A1, TRIM41, TUBA1B, DENND3, PRR12, WHRN, SLC15A2, FURIN, RGS2, GDPD5, PDLIM5, HLA-DPA1, ADAMTS10, CENPB, MAFK, NUMBL, CCDC120, OSBPL5, SBNO2, TUBA1C, PLPPR2, HEXIM2, ROBO3, PKD1, ANP32B, MAP3K6, STX1A, SIPA1L3, EFHD2, ZBTB16, DUSP6, PLXND1, MAPK8IP3, PAQR6, BCL9L, TP53BP2, PIK3C2A, MBP, RHBDF2, IFITM2, NDOR1, CHPF, AHDC1, ZFYVE28, HBA1, HSPA1A

Column: Table_1.XLSX-Sup_table_S6-List_of_each_preserved_DEGs_cluster
Caption: patients and 11 healthy controls, and nAcc of 13 patients and 18 healthy controls (**Supplementary Table 1**)  Click here for additional data file
Genes (86): REEP6, MATCAP1, SCNN1D, ZBTB48, PRR5L, TMEM176A, VAMP5, OSBPL5, ANO8, CHKA, TCIRG1, PGGHG, MST1, CCDC159, APH1A, TMCC2, CSAD, SHROOM1, S1PR5, CD81, TBC1D2, MKNK1, UAP1L1, KANK3, PLEKHG3, ID1, TTC38, ACAP3, PI16, RSRP1, DUSP18, NHERF1, HSF4, PLD2, CPNE2, INPPL1, ARMH1, NFATC2IP, BCL6, NHERF2, RASSF4, IDUA, DBI, AJM1, EEPD1, TP53I3, NPDC1, KCNH3, PYGL, TST, DUSP8, SRRM2, PSMB9, PLAAT3, SLC12A9, MYO15B, PLCB3, SLC26A6, EBF4, ENGASE, DDIT4, PCBP4, ZNF853, PDZD4, NR2F6, TJP2, PLAAT4, TEPSIN, ZFPM1, TTLL4, SOX13, MT1E, RGL2, ZNF785, DHRS3, ABCA7, SH2B2, ERBB2, TMEM176B, RAD52, ZFP36L2, HSPA1A, GPT, TPCN1, PAN2, PSRC1

Column: Table_1.XLSX-Sup_table_S6-Unnamed_1
Caption: patients and 11 healthy controls, and nAcc of 13 patients and 18 healthy controls (**Supplementary Table 1**)  Click here for additional data file
Genes (85): ZFP36L2, ZFPM1, GPT, PLAAT4, CPNE2, SOX13, PDZD4, OSBPL5, ARMH1, SHROOM1, NFATC2IP, TMEM176B, KANK3, PYGL, TMEM176A, SH2B2, KCNH3, RAD52, SLC26A6, CD81, DDIT4, TJP2, PLAAT3, CHKA, IDUA, AJM1, DUSP8, ABCA7, REEP6, TCIRG1, RGL2, PSMB9, NPDC1, BCL6, APH1A, S1PR5, PCBP4, ACAP3, MKNK1, HSF4, PLCB3, MT1E, TMCC2, ZNF853, CCDC159, PRR5L, SLC12A9, PLD2, INPPL1, NHERF1, DBI, TTLL4, EBF4, UAP1L1, SCNN1D, TBC1D2, DHRS3, EEPD1, TEPSIN, MYO15B, DUSP18, MST1, PAN2, TPCN1, PGGHG, ENGASE, ANO8, PI16, ZNF785, TTC38, RSRP1, RASSF4, NR2F6, MATCAP1, HSPA1A, PLEKHG3, TP53I3, ERBB2, ZBTB48, SRRM2, VAMP5, TST, CSAD, NHERF2, PSRC1

Column: Table_1.XLSX-Sup_table_S6-Unnamed_5
Caption: patients and 11 healthy controls, and nAcc of 13 patients and 18 healthy controls (**Supplementary Table 1**)  Click here for additional data file
Genes (60): RPS21, STX8, ATP5MK, ZNF428, NDUFA1, MICOS13, RPS25, SBDS, RPL37A, RPS7, JUND, BOLA3, RPS27, RAC3, MTLN, RPL36AL, RPS17, RPL31, FBL, IFFO1, RPS11, ATP5F1E, RPL10A, RPS18, RPL22, RPL24, SEC61G, RPL27, RPL34, CD320, RPL7, MYL12B, RPS29, RPL35, RPS12, MRPL14, SNRPD2, NPM1, RPL32, RPL13A, COX7C, SMKR1, YJEFN3, ABHD17A, RNF208, RPL41, ID1, RPL11, NDUFAF2, RNASEK, RPS4X, UXT, RPS3A, CISD3, RPS14, MATK, RPL6, EEF1B2, ATP5ME, CHLSN

Column: Table_1.XLSX-Sup_table_S6-Unnamed_6
Caption: patients and 11 healthy controls, and nAcc of 13 patients and 18 healthy controls (**Supplementary Table 1**)  Click here for additional data file
Genes (59): COX7C, RPS25, NPM1, IFFO1, NDUFAF2, ABHD17A, ATP5ME, RPS17, RPL22, EEF1B2, RPS21, JUND, MATK, ATP5MK, CD320, RPL31, NDUFA1, SNRPD2, SMKR1, RPL35, MRPL14, RPSA2, RPL10A, RPL36AL, RPL34, UXT, MYL12B, RAC3, SEC61G, ZNF428, CHLSN, RPS18, RPS14, RNF208, MTLN, RPL24, RPS4X, MICOS13, CISD3, RPL7, RPS29, RPS11, RPS27, RNASEK, FBL, RPS3A, RPL13A, YJEFN3, ATP5F1E, RPL32, RPL11, RPL27, SBDS, RPL37A, RPS12, RPS7, BOLA3, RPL41, STX8

Column: Table_1.XLSX-Sup_table_S6-Unnamed_10
Caption: patients and 11 healthy controls, and nAcc of 13 patients and 18 healthy controls (**Supplementary Table 1**)  Click here for additional data file
Genes (53): ZBTB48, ZFPM1, RGL2, YBX3, COL6A2, ZNF467, HDAC10, PGGHG, EHBP1L1, ENGASE, PLD2, MYO15B, RNF208, KCNH3, ABHD17A, ZNF428, PDLIM7, DUSP8, COL18A1, MZF1, NPDC1, MATK, TEPSIN, AJM1, SPON2, NR2F6, MST1, HSF4, ANO8, SH2B2, ASIC3, OSBPL5, PCBP4, GPT, SLC12A9, HOOK2, SCNN1D, ACAP3, MAN2C1, SLC26A6, EBF4, CHLSN, IDUA, UAP1L1, SCARF1, ABCA7, INPPL1, JUND, TCIRG1, HOMER3, ID1, KANK3, NME4

Column: Table_1.XLSX-Sup_table_S6-Unnamed_11
Caption: patients and 11 healthy controls, and nAcc of 13 patients and 18 healthy controls (**Supplementary Table 1**)  Click here for additional data file
Genes (52): UAP1L1, PGGHG, HSF4, OSBPL5, ANO8, SCARF1, GPT, ENGASE, EBF4, MST1, SLC26A6, ABCA7, TCIRG1, ACAP3, ZBTB48, RNF208, NPDC1, PDLIM7, NR2F6, CHLSN, KCNH3, MZF1, SPON2, HOOK2, ZFPM1, TEPSIN, AJM1, MATK, ABHD17A, SH2B2, KANK3, COL18A1, IDUA, ASIC3, RGL2, INPPL1, MYO15B, SLC12A9, HOMER3, ZNF467, PCBP4, NME4, DUSP8, EHBP1L1, COL6A2, HDAC10, PLD2, SCNN1D, JUND, ZNF428, YBX3, MAN2C1

Column: Table_1.XLSX-Sup_table_S6-Unnamed_15
Caption: patients and 11 healthy controls, and nAcc of 13 patients and 18 healthy controls (**Supplementary Table 1**)  Click here for additional data file
Genes (9): RAD52, SLC25A37, ID1, CHKA, ARMH1, TTLL4, MSANTD2, MTMR11, AGAP6

Column: Table_1.XLSX-Sup_table_S6-Unnamed_20
Caption: patients and 11 healthy controls, and nAcc of 13 patients and 18 healthy controls (**Supplementary Table 1**)  Click here for additional data file
Genes (84): STX8, RPS21, NDUFA1, RPL11, TOMM7, SEC61G, RPL29, RPL37A, MRPS33, COX7A2, RPL35A, NDUFAF2, SMIM19, CD320, RPS27, RPL39, ATP5MK, RPS3, COX7C, RPL24, COX20, RPL23A, RPL9, NPM1, RPS12, RPL35, ATP5F1E, RPL21, RPS17, RPL13A, MYL12B, MTLN, ZMAT5, RPS29, RPL26, HOPX, ATP5ME, RPL34, SNRPE, LSM3, RPS25, RPS3A, UXT, RPS18, SMKR1, SMC4, RPL27, CMC1, EEF1B2, RPS20, ID1, RPS14, LYAR, MICOS13, POLR3GL, RPL6, RNASEK, RPL27A, CD81, HDDC2, MT1E, RPL22, RPL31, RPL10A, RPS7, RPL23, RPL7, RPL41, RPS15A, UBXN11, FBL, MAGOH, RPL32, SNRPD2, PPIE, RPS4X, VAMP5, RPS5, RPL30, RPS11, CTSA, MRPL14, RPL3, RPL36AL

Column: Table_1.XLSX-Sup_table_S6-Unnamed_21
Caption: patients and 11 healthy controls, and nAcc of 13 patients and 18 healthy controls (**Supplementary Table 1**)  Click here for additional data file
Genes (82): RPS18, RPL36AL, ATP5MK, SNRPE, MTLN, RPS3, LYAR, UXT, SMC4, RPL3, RPL31, NPM1, COX20, RPL23, HDDC2, CTSA, MRPL14, SEC61G, COX7A2, SMIM19, RPS20, COX7C, RPS25, SMKR1, VAMP5, MYL12B, LSM3, RPL7, RPL27, MAGOH, ATP5ME, RPL26, RPL23A, MT1E, RPS21, RPL30, RPL35A, RPS3A, RPL24, RPL13A, FBL, PPIE, SNRPD2, RPS11, RPL9, MICOS13, ATP5F1E, RPS4X, EEF1B2, TOMM7, ZMAT5, POLR3GL, RPL29, RPL35, RPL39, NDUFA1, NDUFAF2, HOPX, CD320, RPL10A, UBXN11, RPL37A, RPL34, RPS27, RPL32, MRPS33, RPS29, RPL22, RPS17, RPS14, RPS15A, STX8, RPS12, RPL21, RPS5, CMC1, RPL11, RNASEK, RPL27A, RPS7, CD81, RPL41
